Gene lists read by software from the paper's tables and supplementary files (Rummagene). Names were converted to human gene symbols, whatever the organism studied; row order is not kept.

Genes (2069): AACS, AANAT, AARS1, AARS2, ABAT, ABCA10, ABCA13, ABCA3, ABCA5, ABCA7, ABCB1, ABCB10, ABCB9, ABCC12, ABCC4, ABCC8, ABCF1, ABHD14B, ABHD4, ABLIM1, ABLIM2, ABLIM3, ABR, ABTB2, ACACA, ACACB, ACADS, ACAN, ACE, ACLY, ACOT7, ACOX2, ACOX3, ACP5, ACSM2A, ACSM2B, ACSS1, ACTN1, ACTN3, ACTN4, ADA, ADAM12, ADAM18, ADAMTS10, ADAMTS12, ADAMTS14, ADAMTS17, ADAMTS2, ADAMTS7, ADAMTSL3, ADAP1, ADAP2, ADARB2, ADAT2, ADCY1, ADCY2, ADCY7, ADCY9, ADCYAP1R1, ADD1, ADGRA1, ADGRA2, ADGRA3, ADGRB1, ADGRD1, ADGRE1, ADGRV1, ADORA1, ADORA2A, ADORA2B, ADRA1D, ADSS1, AEN, AFAP1, AFAP1L2, AFDN, AFF4, AFG2A, AGBL1, AGPAT4, AHCY, AHI1, AHNAK, AHNAK2, AHRR, AIFM2, AK9, AKAP8, AKR1B1, AKT1, AKT1S1, AKT3, ALAS1, ALDH1L1, ALDH2, ALOX12B, ALOX5, ALOX5AP, ALOXE3, ALX4, AMZ1, ANHX, ANK1, ANKFN1, ANKLE2, ANKRD13D, ANKRD33B, ANKRD37, ANKS1A, ANKS3, ANO1, ANO10, ANO5, ANO9, ANP32A, ANP32D, ANXA5, ANXA6, AOC3, AP1B1, AP2A1, AP2A2, AP3B2, APBA2, APBA3, APBB3, APC2, APCDD1, APLP2, APOL1, APOL2, APOL3, APOL4, AQP1, AQP11, AR, ARFGAP1, ARHGAP20, ARHGAP22, ARHGAP23, ARHGAP33, ARHGAP35, ARHGAP36, ARHGAP39, ARHGAP42, ARHGAP44, ARHGAP45, ARHGDIG, ARHGEF1, ARHGEF10, ARHGEF15, ARHGEF16, ARHGEF17, ARHGEF18, ARHGEF40, ARHGEF7, ARID3A, ARL16, ARL5C, ARL6IP4, ARMC5, ARMC7, ARMCX3, ARNT2, ARPC1A, ARPC1B, ARRB1, ARSB, ARSD, ARSG, ARX, ASAP1, ASB4, ASCC1, ASCC2, ASCC3, ASPG, ASTN1, ASXL3, ATAD1, ATG16L2, ATG2A, ATP11A, ATP1A3, ATP2A1, ATP2A3, ATP2B2, ATP2B3, ATP2B4, ATP2C2, ATP6V0D1, ATP7B, ATP8A1, ATP8A2, ATP9B, ATPAF2, ATRNL1, AVPI1, B3GAT2, B4GALNT4, BACE1, BAHCC1, BAIAP2, BAK1, BAX, BCAR1, BCL3, BCOR, BCORL1, BCR, BDKRB2, BHLHE23, BMP2, BMP6, BMX, BOP1, BPIFB2, BRF1, BRI3BP, BRPF3, BRSK1, BSN, BTBD6, BTNL2, BTNL9, C10orf88, C16orf78, C20orf96, C2CD3, C4BPA, C9, CAB39L, CABIN1, CACNA1D, CACNA1E, CACNA1F, CACNA1H, CACNA1S, CACNA2D1, CACNG3, CACNG4, CALHM6, CALN1, CALY, CAMK2B, CAMK2G, CAMK4, CAMSAP3, CAMTA1, CAND2, CANT1, CAPN15, CAPN5, CAPN8, CARM1, CARMIL2, CASP6, CASP9, CATSPER1, CATSPERB, CATSPERE, CATSPERQ, CAV2, CAVIN3, CBFA2T3, CBLIF, CCBE1, CCDC159, CCDC178, CCDC185, CCDC27, CCDC88B, CCDC92, CCL25, CCN5, CCND3, CCNF, CCNL2, CCSER1, CD226, CD46, CD6, CD68, CD70, CD82, CDC20B, CDC42BPB, CDC42BPG, CDH12, CDH13, CDH18, CDH2, CDH22, CDH23, CDH4, CDH5, CDHR1, CDHR5, CDIP1, CDK1, CDK14, CDKAL1, CDKL1, CDYL, CEACAM18, CEACAM4, CELSR3, CENPQ, CEP104, CEP162, CEP164, CEP57, CERS3, CES4A, CETN2, CFAP46, CFAP53, CFAP61, CFB, CGNL1, CHAT, CHD5, CHD7, CHKA, CHMP4B, CHMP6, CHRM4, CHRNA10, CHRNA3, CHST15, CHST8, CHSY1, CIPC, CLCN4, CLCN7, CLDN12, CLDN15, CLEC14A, CLEC16A, CLIP2, CLMN, CLN6, CLPSL2, CLSTN1, CLUH, CMBL, CMIP, CMTM3, CMTM4, CMTM5, CMTR1, CMYA5, CNDP1, CNGA4, CNN2, CNOT3, CNP, CNTN2, CNTN4, CNTNAP1, CNTNAP4, COBL, COG3, COG4, COL13A1, COL14A1, COL1A1, COL23A1, COL26A1, COL4A1, COL4A2, COL4A5, COL5A3, COLEC12, COQ8A, CORO1A, CORO2B, CORO7, CORO7-PAM16, COX10, COX8A, CPA1, CPA5, CPAMD8, CPB2, CPE, CPEB3, CPNE5, CPNE7, CPNE9, CPSF1, CPXM2, CREB3L3, CREBBP, CRKL, CRLF2, CRMP1, CRTAP, CRTC1, CRYAB, CSF1R, CSF2RA, CSGALNACT1, CSMD3, CSNK1A1, CSNK1D, CSNK1G2, CSNK2A2, CSPG4, CST6, CTBP2, CTIF, CTNNA3, CTNND2, CTSW, CTTN, CTU2, CUBN, CUEDC2, CUL4A, CUL7, CUL9, CUX1, CXCL12, CXCL14, CYB5R1, CYB5R4, CYBA, CYFIP2, CYP26A1, CYP2D6, CYP2D7, CYP2E1, CYP46A1, CYP8B1, CYTH1, DAAM2, DAGLB, DBNL, DCAF12L2, DCAF4, DCAF4L2, DCLK2, DCT, DDB1, DDC, DDX39A, DDX41, DDX59, DEAF1, DEFB103A, DEFB103B, DEFB130A, DEFB130B, DEUP1, DFFA, DGKK, DHRS12, DHX29, DHX30, DHX33, DHX58, DIAPH1, DIAPH2, DIAPH3, DIP2C, DISC1, DISP1, DISP3, DKK2, DKK4, DLC1, DLG2, DLG4, DLG5, DLGAP2, DLGAP4, DLK1, DMBT1, DMPK, DMXL2, DNAAF5, DNAH1, DNAH10, DNAH17, DNAH9, DNAI2, DNAJA3, DNAJC5, DNASE1L2, DNM2, DNMT1, DNMT3B, DOC2B, DOCK1, DOCK2, DOCK3, DOCK9, DOHH, DOK3, DOK4, DOK5, DOK6, DOT1L, DPF3, DPM1, DPP9, DRC3, DRD2, DRGX, DSCAML1, DST, DTX1, DTX4, DUOX2, DUSP10, DUSP29, DUSP4, DUSP5, DUSP7, DUSP9, DUX4, DVL2, DYNC1H1, DYRK1B, E2F1, EBF3, EBF4, EBPL, EDA2R, EDARADD, EDEM1, EEF1AKMT1, EEF2, EEF2KMT, EEFSEC, EEPD1, EFCAB12, EFCAB8, EFNA5, EFNB2, EGFL8, EGFLAM, EGLN2, EHD1, EHD4, EHMT2, EIF2D, EIF3A, EIF4A1, EIF4EBP1, EIF4H, ELAVL1, ELOVL6, EMID1, EMILIN2, EMILIN3, ENDOV, ENPP6, ENPP7, EOGT, EP400, EPHB4, EPN2, EPN3, EPO, ERC2, ERCC2, ERLIN2, ERN2, ESAM, ESPN, ESRP1, ESX1, ESYT2, ETV4, EVC, EVC2, EVL, EWSR1, EXOC2, EXOC3, EXOSC10, EZR, F10, F12, F13A1, F2, F2RL3, F8, FA2H, FADD, FADS2, FAH, FAM135B, FAM13C, FAM169A, FAM193A, FAM222A, FAM50A, FAM86B1, FAM86B2, FANCM, FARP1, FARS2, FASTKD4, FAT2, FAT3, FAXDC2, FBF1, FBN3, FBRS, FBRSL1, FBXL16, FBXO15, FBXO2, FBXW4, FBXW8, FCSK, FECH, FER, FERMT3, FEZF2, FGF18, FGF9, FHAD1, FHDC1, FHOD3, FIBP, FKBP8, FLII, FLNB, FLNC, FLVCR2, FMN1, FMN2, FN3K, FNDC1, FOXC1, FOXH1, FOXK1, FOXN1, FOXO3, FOXP4, FRAS1, FRS3, FSCN1, FSCN3, FSTL4, FSTL5, FTL, FUNDC2, FUT2, FYCO1, G6PD, GAA, GAB1, GABRA5, GABRB1, GABRB2, GABRQ, GABRR2, GADL1, GAK, GAL, GALNS, GALNT16, GALR2, GALR3, GAS6, GATA2, GATB, GCM2, GCN1, GDF10, GDPD5, GFER, GGT5, GHRL, GINS2, GLB1L2, GLB1L3, GLCE, GLP1R, GLRB, GMDS, GNA12, GNAI1, GNAL, GNAS, GNAT3, GNB1, GNB1L, GNB5, GNG7, GOLGA3, GOLT1A, GOT1, GPATCH8, GPC5, GPD1L, GPI, GPR137B, GPR153, GPR20, GPR26, GPR37L1, GPRASP1, GPRC5B, GPRC5C, GRAMD1B, GREB1L, GRIA1, GRIA2, GRIA4, GRID1, GRID2, GRID2IP, GRIN2C, GRIN3B, GRK4, GRK5, GRM4, GRM7, GRWD1, GSG1L, GSK3A, GSTO1, GTF3A, GTPBP10, GTPBP3, GTPBP6, GUCY1A2, GUCY2D, GZMB, GZMH, H1-8, H2BW1, H2BW2, H6PD, HACE1, HAGH, HAUS8, HBEGF, HBS1L, HCFC1, HDAC5, HECW1, HELZ, HERC6, HGS, HGSNAT, HHIPL2, HIC2, HIP1R, HIPK2, HIRA, HK1, HK3, HMG20B, HNRNPL, HNRNPM, HOMER1, HS3ST3B1, HS6ST3, HSD11B1L, HSD17B8, HSFX3, HSFX4, HSPA1A, HSPA1B, HSPA8, HSPBP1, HTR2A, HTR2C, HTR3A, HTR5A, HTRA3, HTT, HYDIN, ICE1, IDH2, IFI30, IFITM1, IFITM2, IFITM3, IFRD2, IFT140, IGF1R, IGF2, IGF2R, IGFN1, IGHMBP2, IGSF9B, IKBKB, IKBKG, IKZF1, IL10, IL10RA, IL16, IL17RE, IL34, IL6ST, INF2, INMT, INPPL1, INSIG1, INSR, INTS1, INTS4, IQCE, IQCF6, IQCM, IRF1, IRF5, IRF8, IRF9, IRS4, IRX3, ITGA1, ITGA11, ITGA8, ITGB4, ITPK1, ITPKB, ITPR1, ITPR3, IVD, JADE2, JAKMIP3, JARID2, JDP2, JHY, JMJD8, KANK2, KATNB1, KAZN, KBTBD12, KCNB1, KCNH4, KCNH5, KCNH6, KCNJ12, KCNJ18, KCNK18, KCNK5, KCNN1, KCNN4, KCNQ2, KCNQ5, KCNV1, KDM2B, KDM3B, KDM4B, KDM6B, KEAP1, KEL, KHDRBS2, KIAA0753, KIAA1328, KIF13A, KIF19, KIF1B, KIF25, KIF26B, KIF4A, KIF6, KIF7, KIFC3, KIR2DL1, KIR2DL3, KIR2DS4, KIRREL2, KIRREL3, KLC1, KLC2, KLC3, KLF12, KLF13, KLHL1, KLHL18, KLHL2, KLHL22, KLHL25, KLHL26, KLHL3, KLHL32, KLHL34, KLHL36, KLHL40, KMO, KMT2C, KMT5B, KNDC1, KRABD3, KSR2, LAMA1, LAMA2, LAMA5, LAMB2, LAMP1, LAMP5, LARS2, LASP1, LAT2, LAYN, LCP2, LDB3, LDLRAD4, LEFTY1, LEFTY2, LEMD2, LETM1, LFNG, LGALS8, LGR6, LHX5, LIG3, LILRA1, LILRA2, LILRA4, LILRA5, LILRA6, LILRB1, LILRB2, LILRB3, LILRB4, LILRB5, LIMCH1, LIMD1, LIME1, LIMK1, LIMK2, LIN52, LIN9, LINGO3, LIPE, LIPG, LLGL1, LLGL2, LMNB2, LMO1, LMOD1, LMTK3, LONP1, LONRF3, LOXHD1, LOXL1, LOXL4, LPCAT1, LPIN2, LRBA, LRFN5, LRMDA, LRP5, LRRC27, LRRC38, LRRC74A, LRRC75A, LRRC8E, LRRK1, LTBP2, LTBP3, LTBP4, LUZP2, LY6H, LYNX1, MAD1L1, MAF1, MAGEA11, MAGEA12, MAGEA2, MAGEA2B, MAGEA3, MAGEA4, MAGEA6, MAGEA8, MAGEA9, MAGEA9B, MAGEB1, MAGEB17, MAGEB2, MAGEB4, MAGEC1, MAGEC2, MAGEC3, MAGEE1, MAGI1, MALRD1, MAMLD1, MAN2A1, MAN2B2, MAN2C1, MAOA, MAP2K1, MAP2K5, MAP2K7, MAP3K1, MAP3K11, MAP3K5, MAP3K9, MAP4K2, MAP7D2, MAPK1, MAPK13, MAPK8IP1, MAPK8IP3, MAPKBP1, MAPRE2, MARCHF2, MARK3, MARVELD1, MAST1, MATN2, MAU2, MBD3, MBP, MBTPS1, MC5R, MCAM, MCF2L, MCM2, MCTP1, MCUB, MDFI, MDGA1, MDGA2, MDH2, MDM2, ME3, MECP2, MEGF10, MEGF11, MEGF6, MEGF8, MEIOSIN, MEPCE, MEST, METRNL, MFHAS1, MGAM2, MGAT4D, MGLL, MGRN1, MIB1, MICAL2, MICALL2, MIIP, MINK1, MKNK2, MLH1, MLLT1, MLN, MLXIP, MLXIPL, MLYCD, MMP17, MMP9, MMRN2, MNT, MOCOS, MOCS1, MOCS3, MOGAT2, MOGAT3, MOK, MORN3, MPND, MPRIP, MRC2, MRI1, MRM1, MROH5, MRPL14, MRPL18, MRPL4, MRPL54, MRPS5, MRTFB, MSI2, MST1R, MSX1, MT1X, MTA1, MTA3, MTCH1, MTCL1, MTHFD1L, MTHFSD, MTMR14, MTMR4, MTSS1, MUC17, MUCL3, MVD, MXRA8, MYADM, MYBL2, MYBPC3, MYCBPAP, MYH10, MYH14, MYH7B, MYLIP, MYLK4, MYO15A, MYO15B, MYO16, MYO18A, MYO18B, MYO1C, MYO1E, MYO1G, MYO1H, MYO5C, MYO7A, MYO9B, MYOC, MYOM2, MYRF, MYRIP, MYT1, N4BP3, NAA10, NAA38, NAALADL1, NADK, NALF1, NALF2, NAPA, NARS1, NBEAL2, NCAM1, NCAPG2, NCLN, NDST1, NDUFA13, NDUFA3, NECAB2, NECAB3, NECTIN1, NEDD4L, NEK7, NETO1, NEURL1B, NFASC, NFATC1, NFATC2, NFIX, NFKB1, NINL, NISCH, NKIRAS2, NLE1, NLGN2, NLGN4X, NLGN4Y, NLRC3, NLRP9, NME7, NMNAT2, NOBOX, NOD2, NOM1, NOMO1, NOMO2, NOMO3, NOSIP, NPAS1, NPBWR2, NPEPL1, NPHP4, NPRL3, NPY1R, NR2C2, NR2E1, NRAP, NRDE2, NRG4, NRXN2, NRXN3, NSD2, NSD3, NSG1, NSRP1, NSUN2, NSUN6, NT5C, NTPCR, NTRK3, NTSR1, NUAK2, NUDCD3, NUDT11, NUDT19, NUMBL, NUP43, NUTM1, NWD1, NWD2, NXT2, NYNRIN, OCSTAMP, ONECUT1, ONECUT2, OPHN1, OPTC, OR10A3, OR10G4, OR10G7, OR10G8, OR10G9, OR1M1, OR2J1, OR2J2, OR2J3, OR2M4, OR3A2, OR5B17, OR5M1, OR5M10, OR5P3, OR5W2, OR8D2, OR9I1, ORAI3, OSBP, OSBPL1A, OTOG, OTP, OTUD7A, OVOL2, OVOL3, P2RX3, PABPC1L, PACRG, PACSIN1, PACSIN3, PAFAH1B3, PAK5, PALM, PAOX, PAPLN, PAQR5, PARD3, PARD6B, PARD6G, PARP1, PARP12, PAX1, PAX2, PAX6, PAXIP1, PBX4, PCCA, PCDH1, PCDH15, PCDHA11, PCDHA5, PCDHA7, PCDHA9, PCDHB6, PCIF1, PCNX2, PCNX3, PCOLCE, PCSK6, PCSK7, PDE10A, PDE1C, PDE2A, PDE4A, PDE8A, PDE8B, PDGFRB, PDIA2, PDLIM7, PDPK1, PDSS2, PEG10, PEG3, PEPD, PER1, PER2, PERP, PES1, PEX1, PEX14, PEX3, PFKFB2, PFKFB3, PFKFB4, PFKP, PGA3, PGA4, PGA5, PGAP2, PGF, PHACTR3, PHKG1, PHLDB3, PI4K2A, PI4KA, PIAS4, PIGQ, PIK3C2A, PIK3C2B, PIK3CD, PIK3R1, PIK3R2, PINLYP, PIP, PIP4K2B, PISD, PITPNM1, PITPNM2, PITPNM3, PITRM1, PKD1, PKD1L2, PKHD1L1, PKNOX2, PLA2G15, PLA2G4A, PLA2G4D, PLA2G4E, PLAT, PLCB1, PLCB4, PLCE1, PLCG2, PLCH2, PLCXD1, PLCXD3, PLD5, PLEKHA2, PLEKHA6, PLEKHA7, PLEKHD1, PLEKHG5, PLEKHH1, PLEKHH3, PLEKHM1, PLIN5, PLLP, PLXNA1, PLXNA2, PLXNA3, PLXNA4, PLXND1, PMM2, PMP22, PNCK, PNPLA4, PNPLA6, PNPO, POLE, POLN, POLR2I, POLR3E, POMT2, POMZP3, POR, PPARD, PPAT, PPIB, PPIL2, PPM1M, PPP1CA, PPP1R12B, PPP1R15A, PPP1R9A, PPP2R1B, PPP2R2C, PPP2R5C, PPP5C, PPP6R3, PPT2, PRDM16, PRDM5, PREX1, PREX2, PRG4, PRICKLE2, PRIM2, PRIMPOL, PRKACA, PRKCA, PRKCB, PRKCD, PRKCG, PRKCH, PRKCSH, PRKDC, PRKN, PRLR, PRMT1, PRODH, PROKR2, PROM1, PROZ, PRPF6, PRR12, PRR14L, PRSS27, PRTN3, PRXL2B, PSD, PSD2, PSD3, PSMD9, PSPN, PSTPIP1, PSTPIP2, PTCHD3, PTCHD4, PTGER1, PTK7, PTPN20, PTPN21, PTPN5, PTPRE, PTPRH, PTPRK, PTPRM, PTPRN2, PTPRT, PUS1, PWWP3A, PXMP2, PYGB, PYROXD2, QDPR, R3HDML, RAB11FIP3, RAB11FIP4, RAB1B, RAB20, RAB21, RAB26, RAB33A, RAB33B, RAB34, RAB3C, RAB7A, RAB8A, RAD18, RAD9A, RADIL, RAET1G, RAET1L, RALGAPA1, RALGAPA2, RAMP3, RANBP3, RAPGEFL1, RAPSN, RARB, RARS2, RASAL1, RASGEF1A, RASGEF1B, RASGEF1C, RASIP1, RASL10B, RASSF4, RASSF5, RAVER1, RBBP7, RBBP8NL, RBFA, RBFOX1, RBFOX3, RBM15B, RBM19, RBM33, RBM38, RBMS3, RBMX2, RCE1, RDH13, RECQL5, RELT, REPIN1, RER1, RET, RFX1, RFX2, RGL2, RGMA, RGR, RGS11, RGS12, RGS6, RGS7, RGS9, RHOD, RHPN2, RIMBP2, RIMS1, RIMS4, RIN2, RIN3, RIPK3, RIPOR1, RNASET2, RNF180, RNF207, RNF215, RNF31, RNF32, RNPEP, ROCK1, ROM1, RPGR, RPH3AL, RPL18A, RPL37, RPL6, RPS19, RPS24, RPS6KA2, RPS6KA4, RPS6KA6, RPTOR, RPUSD2, RSU1, RTKN2, RUNDC3B, RUVBL1, RUVBL2, RXFP1, RYR3, S100Z, S1PR4, SAMD12, SBK1, SBK3, SCAF1, SCAMP1, SCAMP4, SCAP, SCFD2, SCGN, SCLT1, SCN2B, SCN4A, SCN5A, SCNN1G, SCRIB, SCUBE3, SDF2L1, SDHA, SDK1, SDK2, SDR42E2, SEC13, SEC14L2, SEC14L6, SEC24D, SEC61A1, SELENOW, SEMA3B, SEMA3F, SEMA7A, SEPTIN11, SEPTIN12, SEPTIN9, SERPINB6, SETD1B, SETD3, SF3A2, SFSWAP, SGCE, SGO1, SGSH, SGSM2, SH2B1, SH2B3, SH2D4B, SH3GL3, SH3PXD2A, SH3PXD2B, SH3TC2, SHANK1, SHH, SHROOM2, SHROOM4, SIGIRR, SIGLEC10, SIGLEC11, SIGLEC14, SIGLEC15, SIGLEC5, SIL1, SIPA1L3, SIRPA, SIRPB1, SIRPG, SIRT2, SKI, SKIC2, SKP2, SLA2, SLC10A1, SLC10A7, SLC12A3, SLC12A7, SLC13A5, SLC14A2, SLC15A4, SLC16A5, SLC17A9, SLC18A2, SLC22A1, SLC22A11, SLC22A14, SLC22A23, SLC22A4, SLC22A8, SLC23A1, SLC24A1, SLC24A4, SLC25A19, SLC25A20, SLC25A34, SLC26A4, SLC26A7, SLC27A5, SLC29A2, SLC2A10, SLC2A11, SLC2A4RG, SLC2A5, SLC2A9, SLC35E4, SLC38A12, SLC38A7, SLC38A8, SLC39A11, SLC39A14, SLC41A3, SLC43A2, SLC43A3, SLC44A2, SLC45A3, SLC45A4, SLC46A3, SLC47A1, SLC47A2, SLC4A1, SLC5A10, SLC66A2, SLC6A1, SLC6A11, SLC6A19, SLC6A20, SLC6A3, SLC6A5, SLC6A6, SLC6A7, SLC7A4, SLC7A8, SLC8A3, SLC9A3, SLCO3A1, SLCO5A1, SLIT1, SLIT3, SLX4, SMAD3, SMAD5, SMARCA4, SMC1A, SMG6, SMO, SMOC2, SMPD1, SMURF1, SNAI2, SNAP91, SNTA1, SNX12, SNX16, SNX20, SNX29, SNX8, SORBS1, SORL1, SOX13, SPATA19, SPATA32, SPDEF, SPECC1, SPECC1L, SPIB, SPIN2A, SPIN2B, SPINDOC, SPINT2, SPMAP2, SPNS1, SPNS2, SPPL2B, SPSB3, SPTB, SPTBN5, SRCIN1, SRGAP3, SRSF2, SRSF8, SRXN1, SSH1, ST14, ST3GAL1, ST3GAL2, ST6GALNAC1, ST7, ST8SIA2, ST8SIA5, STAC, STARD13, STARD3, STAT5A, STAT5B, STIM1, STK10, STK24, STK3, STK32B, STPG2, STX1B, SUCLA2, SUDS3, SUGP1, SUGP2, SULT2B1, SUPT3H, SUPT5H, SUSD4, SV2B, SYCE1, SYNDIG1, SYNE2, SYNE4, SYNGAP1, SYNGR4, SYNJ2, SYNM, SYT13, SYT7, SYVN1, TACC2, TAF2, TAF6L, TALDO1, TAP2, TAPT1, TASP1, TATDN2, TBC1D10C, TBC1D25, TBC1D2B, TBCB, TBCD, TBL1X, TBL1Y, TBX2, TBX3, TBX5, TCEA2, TCERG1L, TCF3, TCFL5, TCIRG1, TCP1, TCP11X2, TDP1, TDRD1, TDRD3, TDRD9, TEAD1, TECPR2, TEKT3, TENM1, TENM2, TENM4, TENT4A, TES, TFAP2C, TFAP4, TFDP1, TGFBR2, THBS2, THOP1, THRA, THRB, THSD4, TIAM2, TIPE1, TJP3, TKT, TLCD2, TLE2, TLE3, TLE5, TLL1, TLL2, TLN2, TMC6, TMC7, TMCC2, TMEM120A, TMEM145, TMEM164, TMEM181, TMEM231, TMEM255B, TMEM41B, TMEM51, TMEM63B, TMEM9, TMEM94, TMPRSS13, TMX3, TNFAIP2, TNFRSF18, TNFRSF1B, TNFRSF8, TNK1, TNNI2, TNNI3, TNNT1, TNNT3, TNR, TNS3, TNS4, TNXB, TOP2B, TOP3A, TOP6BL, TPCN1, TPCN2, TPM1, TPP1, TRAF3, TRAPPC5, TRARG1, TREH, TRIB3, TRIM11, TRIM16, TRIM2, TRIM3, TRIM5, TRIM50, TRIM56, TRIM65, TRIM68, TRIM71, TRIM72, TRIO, TRMT1, TRMT44, TRPC5, TRPM5, TRPV2, TRPV3, TRPV4, TRPV6, TRRAP, TSC2, TSEN2, TSNARE1, TSPAN10, TSPAN14, TSPAN17, TSPAN7, TTBK2, TTC28, TTC34, TTC6, TTC7B, TTYH2, TUB, TUBA3E, TUBGCP2, TUBGCP3, TUT1, TWF2, TXNRD2, TXNRD3, TYK2, TYSND1, U2AF2, UBA2, UBA52, UBA6, UBA7, UBAC2, UBC, UBE2E1, UBE2E2, UBE2L3, UBE2L5, UBE2T, UBE3C, UBP1, UBQLNL, UBR1, UBXN6, UFD1, UFM1, UGT8, ULBP1, ULBP2, ULBP3, ULK1, ULK3, ULK4, UNC13D, UNC5A, UNC5B, UNC5D, UNC79, UNK, UNKL, UPB1, UPF1, UPK1A, UPP1, UPRT, URB2, UROC1, UROS, USH1C, USH2A, USP27X, USP36, USP7, UVSSA, VAC14, VARS2, VASH2, VAT1L, VAV1, VBP1, VDAC1, VGLL4, VILL, VIPR1, VIPR2, VMA21, VN1R4, VPREB1, VPS37C, VPS4B, VRK3, VSIG1, VSTM2L, VSX1, VSX2, VTI1B, VWA1, VWA3A, VWC2, WASHC5, WDFY4, WDR1, WDR20, WDR25, WDR27, WDR44, WDR5, WDR59, WDR62, WDR7, WDR70, WDR72, WDR73, WDR91, WFDC1, WFDC3, WIPI2, WNK4, WNT3A, WNT7A, WNT9A, WNT9B, WRN, WT1, WWC1, WWC3, WWOX, XPC, XPNPEP2, XYLT1, XYLT2, YBX2, YPEL2, ZACN, ZBTB46, ZBTB48, ZBTB7A, ZBTB7C, ZC3H3, ZCCHC14, ZCCHC24, ZDHHC14, ZDHHC16, ZDHHC3, ZDHHC8, ZDHHC9, ZFAND3, ZFAT, ZFP28, ZFPM1, ZFPM2, ZFR2, ZFTRAF1, ZFYVE1, ZIM2, ZMIZ1, ZNF133, ZNF14, ZNF175, ZNF180, ZNF185, ZNF219, ZNF235, ZNF250, ZNF26, ZNF268, ZNF276, ZNF316, ZNF324, ZNF324B, ZNF366, ZNF382, ZNF385C, ZNF385D, ZNF423, ZNF469, ZNF473, ZNF511, ZNF516, ZNF524, ZNF527, ZNF532, ZNF536, ZNF543, ZNF550, ZNF583, ZNF592, ZNF606, ZNF621, ZNF696, ZNF70, ZNF738, ZNF750, ZNF821, ZNF839, ZNFX1, ZNRF1, ZNRF3, ZP3, ZPBP, ZXDC, ZYX
Column: Table_3.XLSX-Gene_references-Gene_name
Caption: identified DMRs were directionally separated, and GO enrichment was performed in hypermethylated (Figure 4A, **Supplementary Table S8**)  Click here for additional data file

Paper: PMC8888973 (part 3 of 4)
